Source: Rummagene, which extracts columns of genes from supplementary tables. Genes are given as human symbols even where the study used another organism, and not in the table's order.

Genes (1553): ABCA7, ABCC1, ABCD2, ABCG1, ABI3, ABR, ACAP1, ACE, ACHE, ACOXL, ACP5, ACRBP, ACSS1, ACTB, ADA, ADAM19, ADAM8, ADAMDEC1, ADAP1, ADAP2, ADCY7, ADD2, ADM, ADPRH, AGAP2, AGTPBP1, AIF1, AIM2, AKAP5, AKNA, AKR1B1, ALOX5, ALOX5AP, ALPK1, AMIGO2, AMPD1, AMPD3, ANKDD1A, ANKRD13A, ANKRD22, ANKRD33B, ANKRD44, ANO9, ANXA1, ANXA5, AOAH, AP1G2, AP1S2, AP4B1, APBA2, APBB1IP, APOBEC3A, APOBEC3C, APOBEC3D, APOBEC3F, APOBEC3G, APOBEC3H, APOBR, APOL2, APOL3, APOL4, ARC, ARHGAP15, ARHGAP17, ARHGAP18, ARHGAP22, ARHGAP25, ARHGAP26, ARHGAP27, ARHGAP30, ARHGAP31, ARHGAP4, ARHGAP9, ARHGDIB, ARHGEF1, ARHGEF3, ARHGEF6, ARID5A, ARL11, ARL4C, ARL6IP5, ARMCX1, ARMCX6, ARPC2, ARRB1, ARRB2, ARRDC5, ART3, ASAH1, ASB2, ASCL2, ASTL, ATP10D, ATP1A3, ATP2A3, ATP6V1B2, ATP8A1, ATP8B2, ATP8B4, AURKC, AXL, AZU1, B2M, B3GALT4, B3GNT8, BAG3, BANK1, BASP1, BATF, BATF2, BATF3, BBIP1, BCAT1, BCL11A, BCL11B, BCL2, BCL2A1, BCL2L14, BEX4, BICD2, BIN2, BIRC3, BLK, BLMH, BLOC1S2, BNIP3L, BTG2, BTK, BTLA, BTN2A1, BTN2A2, BTN3A1, BTN3A2, BTN3A3, C11orf21, C12orf42, C16orf54, C19orf38, C1QA, C1QB, C1QC, C1orf162, C1orf54, C20orf203, C2CD2, C2CD2L, C3AR1, C5AR1, CABP4, CACNA1A, CACNA1F, CACNA1I, CACNA2D3, CACNA2D4, CADM3, CAMK1G, CAMK4, CAMKK1, CAMP, CAPZA1, CAPZB, CARD11, CARD14, CARD16, CARD6, CARD9, CASP1, CASP10, CASP3, CASP4, CASP5, CASP7, CASP8, CASQ1, CASS4, CBLB, CBLN3, CCDC136, CCDC141, CCDC66, CCDC88B, CCDC88C, CCDC89, CCL13, CCL17, CCL18, CCL19, CCL22, CCL24, CCL3, CCL3L3, CCL4, CCL4L2, CCL5, CCL7, CCL8, CCNA1, CCND2, CCND3, CCNJ, CCR1, CCR10, CCR2, CCR3, CCR4, CCR5, CCR6, CCR7, CCR8, CCRL2, CD101, CD163, CD163L1, CD177, CD180, CD19, CD1A, CD1B, CD1C, CD1E, CD2, CD200R1, CD209, CD22, CD226, CD244, CD247, CD27, CD274, CD28, CD300A, CD300C, CD300E, CD300LB, CD300LF, CD33, CD37, CD38, CD3D, CD3E, CD3G, CD40, CD40LG, CD44, CD47, CD48, CD5, CD52, CD53, CD55, CD6, CD68, CD69, CD7, CD70, CD72, CD74, CD79A, CD79B, CD80, CD83, CD84, CD86, CD8A, CD8B, CD96, CDC42, CDC42EP2, CDC42SE2, CDHR1, CDKN1B, CDKN2D, CDRT4, CEACAM21, CEACAM3, CEACAM4, CELF2, CEP15, CERKL, CFD, CHFR, CHI3L2, CHMP4A, CHMP7, CHORDC1, CHRDL2, CHRNA6, CHST11, CHST12, CHST15, CHST2, CIITA, CIMAP1B, CIROZ, CLC, CLDND1, CLEC10A, CLEC12A, CLEC12B, CLEC17A, CLEC1A, CLEC2B, CLEC2D, CLEC4A, CLEC4C, CLEC4D, CLEC4E, CLEC4F, CLEC6A, CLEC7A, CLEC9A, CLIC2, CLIP4, CLNK, CMKLR1, CMTM2, CMTM3, CMTM7, CNN2, CNR2, CNTN6, COL19A1, CORO1A, CORO1C, CORO7, COTL1, CPLX3, CPNE2, CPNE5, CPNE9, CPVL, CR1, CR1L, CR2, CRB2, CREM, CRTAM, CRYBB1, CSF1, CSF1R, CSF2, CSF2RB, CSF3R, CSGALNACT2, CSK, CST3, CST7, CTC1, CTLA4, CTRC, CTSC, CTSS, CTSW, CTSZ, CX3CR1, CXCL10, CXCL11, CXCL13, CXCL16, CXCL9, CXCR2, CXCR3, CXCR4, CXCR5, CXCR6, CXorf38, CXorf65, CYBA, CYBB, CYLD, CYP2S1, CYSLTR1, CYSLTR2, CYTH4, CYTIP, DAB2, DAPP1, DAZL, DCTN5, DDHD1, DDX43, DEF6, DENND1C, DENND2D, DENND3, DERL3, DGKA, DGKG, DGKZ, DHRS9, DISC1, DLGAP3, DLL1, DNAH8, DNAJA4, DNAJC5B, DOCK10, DOCK11, DOCK2, DOCK8, DOK1, DOK2, DOK3, DPEP2, DPEP3, DPP7, DRAM1, DRAM2, DRC2, DTHD1, DUSP2, DUSP26, DYNLT1, DYRK4, EAF2, EBI3, EFHD2, EGR2, EGR3, EHBP1L1, EHD1, EID3, EIF4E3, ELMO2, EMB, EMILIN2, EMP3, ENPP2, EOMES, EPB41L2, EPB41L3, EPS15, ERAP2, ERICH1, ERMN, ERP27, ESR2, ESRRB, ETS1, ETV5, ETV6, ETV7, EVI2A, EVI2B, EVL, EXOC1, F13A1, F2RL2, FABP3, FABP5, FAM111A, FAM167A, FAM53B, FAM78A, FAM89A, FAR2, FASLG, FBN2, FCAR, FCER1G, FCER2, FCGR1A, FCGR2A, FCGR3A, FCGR3B, FCHO1, FCHSD1, FCHSD2, FCN1, FCRL1, FCRL2, FCRL3, FCRL4, FCRL5, FCRL6, FCRLA, FCRLB, FERMT3, FERRY3, FEZ2, FFAR2, FFAR3, FGD2, FGD3, FGFBP2, FGL2, FGR, FIG4, FKBP15, FLI1, FLII, FLT3, FLT3LG, FMN1, FMNL1, FMNL2, FNBP1, FNBP4, FOLR2, FOLR3, FOXP3, FPR1, FPR2, FPR3, FUT7, FXYD5, FYN, FZD3, GAB3, GALC, GALNS, GALNT6, GALNT8, GAPT, GARIN4, GAS7, GATA3, GBGT1, GBP2, GBP3, GBP4, GBP5, GCA, GCNT1, GFI1, GGA2, GIMAP1, GIMAP1-GIMAP5, GIMAP2, GIMAP4, GIMAP5, GIMAP6, GIMAP7, GIMAP8, GIT2, GLIPR1, GLIPR2, GMFG, GMIP, GMPR, GNA13, GNA15, GNAI2, GNAS, GNB4, GNG2, GNG8, GNGT2, GNLY, GNRH1, GOLGA8A, GP1BA, GPA33, GPBAR1, GPCPD1, GPNMB, GPR132, GPR137B, GPR141, GPR15, GPR152, GPR171, GPR174, GPR18, GPR183, GPR34, GPR55, GPR65, GPR68, GPR82, GPR84, GPR85, GPSM3, GRAP, GRAP2, GRAPL, GRIK1, GRIN3A, GSDMA, GTPBP1, GYPC, GZMA, GZMB, GZMH, GZMK, GZMM, HAPLN3, HAVCR2, HBD, HCAR2, HCAR3, HCK, HCLS1, HCST, HDAC9, HDX, HECA, HENMT1, HIVEP3, HK3, HLA-A, HLA-B, HLA-C, HLA-DMA, HLA-DMB, HLA-DOA, HLA-DOB, HLA-DPA1, HLA-DPB1, HLA-DQA1, HLA-DQA2, HLA-DQB1, HLA-DQB2, HLA-DRA, HLA-DRB1, HLA-DRB5, HLA-E, HLA-F, HLA-G, HMOX1, HMSD, HNRNPA1L2, HNRNPD, HNRNPH3, HORMAD1, HOXA1, HPGDS, HPS1, HPSE, HRH2, HSF5, HSH2D, HSPA1B, HSPA6, HSPB8, HSPH1, HTR7, HVCN1, HYAL2, ICAM1, ICAM2, ICAM4, ICOS, IDO1, IER5, IFI16, IFI27L2, IFI30, IFITM1, IFNAR2, IFNG, IFNGR1, IGFLR1, IGLL5, IGSF21, IGSF22, IGSF6, IKBKB, IKBKE, IKZF1, IKZF2, IKZF3, IL10, IL10RA, IL10RB, IL12B, IL12RB1, IL12RB2, IL15, IL15RA, IL16, IL17RA, IL17REL, IL18, IL18BP, IL18RAP, IL1B, IL2, IL21R, IL22RA2, IL23A, IL24, IL27RA, IL2RA, IL2RB, IL2RG, IL32, IL5RA, IL7, IL7R, IMPDH1, INPP4A, INPP5D, INPP5F, INSL3, INSM1, IPCEF1, IQGAP1, IQSEC3, IRAK3, IRAK4, IRF1, IRF4, IRF7, ISG20, ITGA4, ITGAL, ITGAM, ITGAX, ITGB2, ITGB7, ITK, ITM2A, ITM2C, ITPKB, ITPR1, ITPRIP, ITPRIPL1, JAK2, JAK3, JAKMIP1, JAZF1, JPH3, JPH4, JSRP1, KBTBD8, KCNA3, KCNA6, KCNAB1, KCNAB2, KCNJ1, KCNJ10, KCNJ18, KCNJ2, KCNK10, KCNK13, KCNK6, KCNMB1, KCNMB2, KCNN4, KCNQ5, KCTD12, KCTD19, KEL, KIAA0513, KIAA0930, KIF17, KIF21B, KIR2DL1, KIR2DL3, KIR2DL4, KIR2DS4, KIR3DL1, KIR3DL2, KLF2, KLHDC7B, KLHL14, KLHL18, KLHL4, KLHL6, KLRB1, KLRC1, KLRC2, KLRC3, KLRC4, KLRD1, KLRG1, KLRK1, KRABD1, KRT39, KRT72, KRT73, KY, L1TD1, LAG3, LAIR1, LAIR2, LAMP3, LAPTM5, LAT, LAT2, LAX1, LCK, LCN10, LCP1, LCP2, LDHB, LEPROTL1, LGALS12, LGALS2, LGALS3, LGALS3BP, LGALS9, LGMN, LHFPL2, LILRA1, LILRA2, LILRA4, LILRA5, LILRA6, LILRB1, LILRB2, LILRB3, LILRB4, LIMD2, LINGO3, LIPM, LITAF, LMO4, LMOD3, LPAR3, LPAR5, LPAR6, LPCAT2, LPXN, LRRC25, LRRC8C, LRRCC1, LRRK1, LSP1, LST1, LTA, LTB, LTF, LY6G6C, LY75, LY86, LY9, LY96, LYL1, LYN, LYPD5, M6PR, MADCAM1, MADD, MAF, MAFB, MAL, MAN2B1, MANBA, MAP1LC3B, MAP1LC3C, MAP3K3, MAP4K1, MAP7D3, MAPRE2, MARCKS, MATK, MAX, MBD2, MBNL1, MBOAT1, MCF2, MCOLN1, MCOLN2, MDFIC, MDGA1, ME1, MED12L, MEFV, MEI1, METRNL, MFNG, MGAM, MICAL1, MICB, MINK1, MITF, MKX, MLC1, MLKL, MMP19, MMP25, MMP8, MMP9, MNDA, MPEG1, MPO, MPP1, MR1, MS4A1, MS4A14, MS4A4A, MS4A6A, MS4A7, MSC, MSL3, MSN, MSR1, MTHFD2, MTHFR, MTMR8, MUSK, MX2, MXD1, MYBPC2, MYBPC3, MYL12A, MYL4, MYLIP, MYO1F, MYO1G, MYO5A, MYO9B, MZB1, N4BP1, NAGK, NAIP, NAP1L2, NBEAL2, NBPF15, NCCRP1, NCF1, NCF2, NCF4, NCKAP1L, NCKAP5L, NCR1, NCR3, NDST2, NECAP2, NEFH, NELL2, NETO1, NFAM1, NFATC1, NFE2, NFE2L3, NFKB2, NFKBID, NFKBIE, NHLH1, NHLRC4, NIN, NIPAL4, NKG7, NLGN4Y, NLRC3, NLRC4, NLRC5, NLRP1, NLRP12, NLRP2, NLRP3, NLRP7, NOD1, NOD2, NPAS1, NPAS4, NPC2, NPL, NRIP3, NTAN1, NTNG1, NTNG2, NTRK1, ODF2, ODF2L, OGFRL1, OGT, OLIG1, OMG, OOEP, OPRL1, OR52N4, OSCAR, OSM, OSTF1, OTOA, OTOF, OTOGL, OTUD1, OXCT1, OXCT2, P2RX1, P2RX2, P2RX5, P2RY10, P2RY12, P2RY13, P2RY14, P2RY6, PADI2, PAG1, PARP11, PARP15, PARP8, PARVB, PARVG, PATL2, PAX5, PBX4, PCSK7, PCYOX1L, PDCD1, PDCD1LG2, PDCD4, PDE1B, PDE4B, PDE4D, PDE6B, PDE6G, PDE7A, PF4, PHACTR1, PHACTR2, PHF11, PHF19, PHOSPHO1, PHTF1, PI4K2A, PIK3CD, PIK3CG, PIK3IP1, PIK3R3, PIK3R5, PIK3R6, PILRA, PIM2, PIP4K2A, PIP5K1B, PITPNM1, PKD2L1, PLA2G15, PLA2G2A, PLA2G2D, PLA2G4A, PLA2G7, PLAUR, PLB1, PLBD1, PLCB2, PLCD1, PLCH2, PLD3, PLD4, PLEK, PLEKHA2, PLEKHB2, PLEKHG7, PLEKHM2, PLEKHO1, PLEKHO2, PLSCR1, PLTP, PML, PNOC, PNRC2, POLR3D, POMC, POU2AF1, POU2F2, POU3F1, POU4F1, PPM1K, PPM1M, PPM1N, PPP1R16B, PPP1R3D, PPP1R9B, PPP2R2B, PPP2R3C, PPP3CB, PPP3CC, PPT1, PPWD1, PRAM1, PRDM1, PRDM8, PREX1, PRF1, PRKACB, PRKCB, PRKCD, PRKCH, PRKCQ, PRKX, PRSS21, PSMB10, PSMB8, PSMB9, PSTPIP1, PTAFR, PTCH2, PTCHD3, PTCRA, PTGDR, PTGER2, PTGER4, PTGS1, PTK2B, PTP4A2, PTPN2, PTPN22, PTPN6, PTPN7, PTPRC, PTPRCAP, PTPRE, PTPRO, PTPRQ, PVRIG, PWP2, PYCARD, PYHIN1, QPCT, QTMAN, RAB31, RAB32, RAB33A, RAB39B, RAB3IL1, RAB42, RAB8B, RAB9A, RAC2, RALB, RALGDS, RAP1A, RAP2B, RAPGEF1, RARRES1, RASA3, RASA4, RASAL3, RASGEF1A, RASGRF1, RASGRP1, RASGRP2, RASGRP3, RASGRP4, RASSF1, RASSF2, RASSF5, RBFOX3, RBM11, RBM20, RBM38, RBPJ, RCN1, RCSD1, RCVRN, REC8, RELT, REM2, RENBP, RERE, RETN, RFTN1, RGL1, RGS1, RGS10, RGS13, RGS16, RGS18, RGS19, RGS2, RHOG, RHOH, RHOQ, RILPL2, RIN3, RINL, RIPK3, RNASE1, RNASE2, RNASE6, RNASEL, RNASET2, RNF135, RNF145, RNF148, RNF149, RNF166, RNF175, RNF19B, RPA4, RPH3A, RPP25, RPS6KA1, RTN1, RUFY3, RUFY4, RUNX3, RYR1, S100A4, S100A8, S100A9, S100B, S100Z, S1PR2, S1PR4, SAMD3, SAMD9L, SAMSN1, SASH1, SASH3, SBNO2, SCG3, SCLT1, SCML4, SCN1B, SCNN1B, SCPEP1, SDC3, SEC14L1, SECTM1, SELL, SELPLG, SEMA4A, SEMA4D, SERINC4, SERPINB1, SETDB2, SEZ6L, SFMBT2, SFT2D1, SGK1, SGTB, SH2B3, SH2D1A, SH2D2A, SH3BGRL, SH3BGRL3, SH3BP1, SH3GLB1, SH3KBP1, SHISA8, SIDT1, SIGLEC1, SIGLEC10, SIGLEC12, SIGLEC14, SIGLEC6, SIGLEC7, SIGLEC8, SIGLEC9, SIPA1, SIRPA, SIRPB1, SIRPB2, SIRPG, SIT1, SKAP2, SLA, SLA2, SLAMF1, SLAMF6, SLAMF7, SLAMF8, SLAMF9, SLC11A1, SLC12A3, SLC12A6, SLC15A2, SLC15A3, SLC15A4, SLC16A6, SLC24A4, SLC25A12, SLC25A24, SLC29A3, SLC2A14, SLC2A3, SLC2A6, SLC31A2, SLC36A4, SLC37A2, SLC38A5, SLC3A2, SLC43A2, SLC46A2, SLC4A7, SLC4A8, SLC5A5, SLC7A5, SLC7A7, SLC7A8, SLC8A1, SLC9A9, SLCO5A1, SLFN11, SLFN12, SLFN12L, SLFN13, SLFN14, SLFN5, SLIT1, SMTNL1, SMTNL2, SNAI3, SNAP23, SNN, SNX20, SNX29, SNX6, SOCS1, SP110, SP140, SP140L, SPI1, SPIB, SPN, SPNS3, SPOCK2, SPTA1, SRGN, SSH2, SSTR3, ST18, ST3GAL4, ST3GAL5, ST6GALNAC4, ST8SIA1, ST8SIA4, STAB1, STAC, STAC3, STAMBPL1, STAP1, STARD8, STARD9, STAT1, STAT4, STAT5A, STIM2, STK10, STK17A, STK17B, STK32C, STX11, STX12, STX7, STXBP2, SUSD1, SYK, SYT6, SYTL1, SYTL3, TACR2, TAF4B, TAGAP, TAP1, TAP2, TAS1R3, TBC1D1, TBC1D10C, TBC1D4, TBC1D9, TBPL1, TBX21, TBXAS1, TC2N, TCHH, TCIRG1, TCL1A, TCN2, TEP1, TFEB, TFEC, TGFB1, THEMIS, TICAM2, TIFAB, TIGIT, TIPE2, TIPE3, TLE3, TLR1, TLR10, TLR2, TLR4, TLR6, TLR7, TLR8, TLR9, TM6SF1, TMC6, TMC8, TMCC2, TMCC3, TMEM106A, TMEM144, TMEM229B, TMEM236, TMEM63C, TMEM71, TMEM86A, TMEM92, TMIGD2, TMOD4, TMPRSS13, TMSB4X, TNF, TNFAIP2, TNFAIP3, TNFAIP8, TNFRSF10C, TNFRSF13B, TNFRSF13C, TNFRSF14, TNFRSF17, TNFRSF18, TNFRSF1B, TNFRSF25, TNFRSF4, TNFRSF8, TNFRSF9, TNFSF12, TNFSF12-TNFSF13, TNFSF13, TNFSF13B, TNFSF18, TNFSF8, TNFSF9, TNIP3, TOX, TOX2, TPK1, TRAF1, TRAF3, TRAF3IP3, TRAF5, TRAFD1, TRAT1, TREM1, TREM2, TREML1, TREML2, TREML4, TRERF1, TREX1, TRIM22, TRIM34, TRIM36, TRIM38, TRIM58, TRIM6-TRIM34, TRIM61, TRIM63, TRIM69, TRPC3, TRPM2, TRPM6, TRPS1, TRPV2, TSKS, TSPAN14, TSPAN32, TSPAN4, TSPYL2, TTC16, TTC24, TTYH2, TULP2, TXLNB, TXNIP, TYMP, TYROBP, UAP1L1, UBASH3A, UBC, UBE2D1, UBE2E2, UBE2J1, UCP2, UMODL1, UNC13D, UNC45B, UPP1, USP4, USP48, UTS2, UVRAG, VAMP1, VAMP3, VAMP8, VASH1, VAV1, VAV3, VCAM1, VEGFB, VENTX, VNN2, VOPP1, VPREB3, VSIG4, VSTM1, VWA3A, VWA5A, WAS, WDFY4, WDR1, WDR49, WIPF1, WIPF3, WNT1, WNT10B, WNT16, WSB1, WTAP, XCL1, XCL2, XCR1, XPNPEP1, YPEL4, YPEL5, ZAP70, ZBED2, ZBP1, ZBTB25, ZBTB32, ZC3H12D, ZCCHC10, ZCCHC18, ZDHHC2, ZDHHC21, ZEB2, ZFP57, ZFP82, ZIK1, ZMYND15, ZNF100, ZNF114, ZNF14, ZNF169, ZNF215, ZNF267, ZNF280B, ZNF331, ZNF35, ZNF382, ZNF385A, ZNF430, ZNF431, ZNF436, ZNF438, ZNF439, ZNF518B, ZNF586, ZNF655, ZNF671, ZNF683, ZNF708, ZNF710, ZNF80, ZNF804A, ZNF831, ZNF835, ZNF845, ZNHIT6, ZSCAN4, ZYX
Column: Table2.xlsx-Table_S2-2-Unnamed_20

Genes (1559): ABCA7, ABCC1, ABCD2, ABCG1, ABI3, ABR, ACAP1, ACE, ACHE, ACOXL, ACP5, ACRBP, ACSS1, ACTB, ADA, ADAM19, ADAM8, ADAMDEC1, ADAP1, ADAP2, ADCY7, ADD2, ADM, ADORA3, ADPRH, AGAP2, AGTPBP1, AIF1, AIM2, AKAP5, AKNA, AKR1B1, ALOX5, ALOX5AP, ALPK1, AMIGO2, AMPD1, AMPD3, ANKDD1A, ANKRD13A, ANKRD22, ANKRD33B, ANKRD44, ANO9, ANXA1, ANXA5, AOAH, AP1G2, AP1S2, AP4B1, APBA2, APBB1IP, APOBEC3A, APOBEC3C, APOBEC3D, APOBEC3F, APOBEC3G, APOBEC3H, APOBR, APOL2, APOL3, APOL4, ARC, ARHGAP15, ARHGAP17, ARHGAP18, ARHGAP22, ARHGAP25, ARHGAP26, ARHGAP27, ARHGAP30, ARHGAP31, ARHGAP4, ARHGAP9, ARHGDIB, ARHGEF1, ARHGEF3, ARHGEF6, ARID5A, ARL11, ARL4C, ARL6IP5, ARMCX1, ARMCX6, ARPC2, ARRB1, ARRB2, ARRDC5, ART3, ASAH1, ASB2, ASCL2, ASTL, ATP10D, ATP1A3, ATP2A3, ATP6V1B2, ATP8A1, ATP8B2, ATP8B4, AURKC, AXL, AZU1, B2M, B3GALT4, B3GNT8, BAG3, BANK1, BASP1, BATF, BATF2, BATF3, BBIP1, BCAT1, BCL11A, BCL11B, BCL2, BCL2A1, BCL2L14, BEX4, BICD2, BIN2, BIRC3, BLK, BLMH, BLOC1S2, BNIP3L, BTG2, BTK, BTLA, BTN2A1, BTN2A2, BTN3A1, BTN3A2, BTN3A3, C11orf21, C12orf42, C16orf54, C19orf38, C1QA, C1QB, C1QC, C1orf162, C1orf54, C20orf203, C2CD2, C2CD2L, C3AR1, C5AR1, CABP4, CACNA1A, CACNA1F, CACNA1I, CACNA2D3, CACNA2D4, CADM3, CAMK1G, CAMK4, CAMKK1, CAMP, CAPZA1, CAPZB, CARD11, CARD14, CARD16, CARD6, CARD9, CASP1, CASP10, CASP3, CASP4, CASP5, CASP7, CASP8, CASQ1, CASS4, CBLB, CBLN3, CCDC136, CCDC141, CCDC66, CCDC88B, CCDC88C, CCDC89, CCL13, CCL17, CCL18, CCL19, CCL22, CCL24, CCL3, CCL3L1, CCL3L3, CCL4, CCL4L2, CCL5, CCL7, CCL8, CCNA1, CCND2, CCND3, CCNJ, CCR1, CCR10, CCR2, CCR3, CCR4, CCR5, CCR6, CCR7, CCR8, CCRL2, CD101, CD163, CD163L1, CD177, CD180, CD19, CD1A, CD1B, CD1C, CD1E, CD2, CD200R1, CD209, CD22, CD226, CD244, CD247, CD27, CD274, CD28, CD300A, CD300C, CD300E, CD300LB, CD300LF, CD33, CD37, CD38, CD3D, CD3E, CD3G, CD40, CD40LG, CD44, CD47, CD48, CD5, CD52, CD53, CD55, CD6, CD68, CD69, CD7, CD70, CD72, CD74, CD79A, CD79B, CD80, CD83, CD84, CD86, CD8A, CD8B, CD96, CDC42, CDC42EP2, CDC42SE2, CDHR1, CDKN1B, CDKN2D, CDRT4, CEACAM21, CEACAM3, CEACAM4, CELF2, CEP15, CERKL, CFD, CHFR, CHI3L2, CHMP4A, CHMP7, CHORDC1, CHRDL2, CHRNA6, CHST11, CHST12, CHST15, CHST2, CIITA, CIMAP1B, CIROZ, CLC, CLDND1, CLEC10A, CLEC12A, CLEC12B, CLEC17A, CLEC1A, CLEC2B, CLEC2D, CLEC4A, CLEC4C, CLEC4D, CLEC4E, CLEC4F, CLEC6A, CLEC7A, CLEC9A, CLIC2, CLIP4, CLNK, CMKLR1, CMTM2, CMTM3, CMTM7, CNN2, CNR2, CNTN6, COL19A1, CORO1A, CORO1C, CORO7, COTL1, CPLX3, CPNE2, CPNE5, CPNE9, CPVL, CR1, CR1L, CR2, CRB2, CREM, CRTAM, CRYBB1, CSF1, CSF1R, CSF2, CSF2RB, CSF3R, CSGALNACT2, CSK, CST3, CST7, CTC1, CTLA4, CTRC, CTSC, CTSS, CTSW, CTSZ, CX3CR1, CXCL10, CXCL11, CXCL13, CXCL16, CXCL9, CXCR2, CXCR3, CXCR4, CXCR5, CXCR6, CXorf38, CXorf65, CYBA, CYBB, CYLD, CYP2S1, CYSLTR1, CYSLTR2, CYTH4, CYTIP, DAB2, DAPP1, DAZL, DCTN5, DDHD1, DDX43, DEF6, DENND1C, DENND2D, DENND3, DERL3, DGKA, DGKG, DGKZ, DHRS9, DISC1, DLGAP3, DLL1, DNAH8, DNAJA4, DNAJC5B, DOCK10, DOCK11, DOCK2, DOCK8, DOK1, DOK2, DOK3, DPEP2, DPEP3, DPP7, DRAM1, DRAM2, DRC2, DTHD1, DUSP2, DUSP26, DYNLT1, DYRK4, EAF2, EBI3, EFHD2, EGR2, EGR3, EHBP1L1, EHD1, EID3, EIF4E3, ELMO2, EMB, EMILIN2, EMP3, ENPP2, EOMES, EPB41L2, EPB41L3, EPS15, ERAP2, ERICH1, ERMN, ERP27, ESR2, ESRRB, ETS1, ETV5, ETV6, ETV7, EVI2A, EVI2B, EVL, EXOC1, F13A1, F2RL2, FABP3, FABP5, FAM111A, FAM167A, FAM53B, FAM78A, FAM89A, FAR2, FASLG, FBN2, FCAR, FCER1G, FCER2, FCGR1A, FCGR2A, FCGR3A, FCGR3B, FCHO1, FCHSD1, FCHSD2, FCN1, FCRL1, FCRL2, FCRL3, FCRL4, FCRL5, FCRL6, FCRLA, FCRLB, FERMT3, FERRY3, FEZ2, FFAR2, FFAR3, FGD2, FGD3, FGFBP2, FGL2, FGR, FIG4, FKBP15, FLI1, FLII, FLT3, FLT3LG, FMN1, FMNL1, FMNL2, FNBP1, FNBP4, FOLR2, FOLR3, FOXP3, FPR1, FPR2, FPR3, FUT7, FXYD5, FYN, FZD3, GAB3, GALC, GALNS, GALNT6, GALNT8, GAPT, GARIN4, GAS7, GATA3, GBGT1, GBP2, GBP3, GBP4, GBP5, GCA, GCNT1, GFI1, GGA2, GIMAP1, GIMAP1-GIMAP5, GIMAP2, GIMAP4, GIMAP5, GIMAP6, GIMAP7, GIMAP8, GIT2, GLIPR1, GLIPR2, GMFG, GMIP, GMPR, GNA13, GNA15, GNAI2, GNAS, GNB4, GNG2, GNG8, GNGT2, GNLY, GNRH1, GOLGA8A, GP1BA, GPA33, GPBAR1, GPCPD1, GPNMB, GPR132, GPR137B, GPR141, GPR15, GPR152, GPR171, GPR174, GPR18, GPR183, GPR34, GPR55, GPR65, GPR68, GPR82, GPR84, GPR85, GPSM3, GRAP, GRAP2, GRAPL, GRIK1, GRIN3A, GSDMA, GTPBP1, GYPC, GZMA, GZMB, GZMH, GZMK, GZMM, HAPLN3, HAVCR2, HBD, HCAR2, HCAR3, HCK, HCLS1, HCST, HDAC9, HDX, HECA, HENMT1, HIVEP3, HK3, HLA-A, HLA-B, HLA-C, HLA-DMA, HLA-DMB, HLA-DOA, HLA-DOB, HLA-DPA1, HLA-DPB1, HLA-DQA1, HLA-DQA2, HLA-DQB1, HLA-DQB2, HLA-DRA, HLA-DRB1, HLA-DRB5, HLA-E, HLA-F, HLA-G, HMOX1, HMSD, HNRNPA1L2, HNRNPD, HNRNPH3, HORMAD1, HOXA1, HPGDS, HPS1, HPSE, HRH2, HSF5, HSH2D, HSPA1B, HSPA6, HSPB8, HSPH1, HTR7, HVCN1, HYAL2, ICAM1, ICAM2, ICAM4, ICOS, IDO1, IER5, IFI16, IFI27L2, IFI30, IFITM1, IFNAR2, IFNG, IFNGR1, IGFLR1, IGLL5, IGSF21, IGSF22, IGSF6, IKBKB, IKBKE, IKZF1, IKZF2, IKZF3, IL10, IL10RA, IL10RB, IL12B, IL12RB1, IL12RB2, IL15, IL15RA, IL16, IL17RA, IL17REL, IL18, IL18BP, IL18RAP, IL1B, IL2, IL21R, IL22RA2, IL23A, IL24, IL27RA, IL2RA, IL2RB, IL2RG, IL32, IL5RA, IL7, IL7R, IMPDH1, INPP4A, INPP5D, INPP5F, INSL3, INSM1, IPCEF1, IQGAP1, IQSEC3, IRAK3, IRAK4, IRF1, IRF4, IRF7, ISG20, ITGA4, ITGAL, ITGAM, ITGAX, ITGB2, ITGB7, ITK, ITM2A, ITM2C, ITPKB, ITPR1, ITPRIP, ITPRIPL1, JAK2, JAK3, JAKMIP1, JAZF1, JPH3, JPH4, JSRP1, KBTBD8, KCNA3, KCNA6, KCNAB1, KCNAB2, KCNJ1, KCNJ10, KCNJ18, KCNJ2, KCNK10, KCNK13, KCNK6, KCNMB1, KCNMB2, KCNN4, KCNQ5, KCTD12, KCTD19, KEL, KIAA0513, KIAA0930, KIF17, KIF21B, KIR2DL1, KIR2DL3, KIR2DL4, KIR2DS4, KIR3DL1, KIR3DL2, KLF2, KLHDC7B, KLHL14, KLHL18, KLHL4, KLHL6, KLRB1, KLRC1, KLRC2, KLRC3, KLRC4, KLRD1, KLRG1, KLRK1, KRABD1, KRT39, KRT72, KRT73, KY, L1TD1, LAG3, LAIR1, LAIR2, LAMP3, LAPTM5, LAT, LAT2, LAX1, LCK, LCN10, LCP1, LCP2, LDHB, LEPROTL1, LGALS12, LGALS2, LGALS3, LGALS3BP, LGALS9, LGMN, LHFPL2, LILRA1, LILRA2, LILRA3, LILRA4, LILRA5, LILRA6, LILRB1, LILRB2, LILRB3, LILRB4, LIMD2, LINGO3, LIPM, LITAF, LMO4, LMOD3, LPAR3, LPAR5, LPAR6, LPCAT2, LPXN, LRRC25, LRRC8C, LRRCC1, LRRK1, LSP1, LST1, LTA, LTB, LTF, LY6G6C, LY75, LY86, LY9, LY96, LYL1, LYN, LYPD5, M6PR, MADCAM1, MADD, MAF, MAFB, MAL, MAN2B1, MANBA, MAP1LC3B, MAP1LC3C, MAP3K3, MAP4K1, MAP7D3, MAPRE2, MARCKS, MATK, MAX, MBD2, MBNL1, MBOAT1, MCF2, MCOLN1, MCOLN2, MDFIC, MDGA1, ME1, MED12L, MEFV, MEI1, METRNL, MFNG, MGAM, MICAL1, MICB, MINK1, MITF, MKX, MLC1, MLKL, MMP19, MMP25, MMP8, MMP9, MNDA, MPEG1, MPO, MPP1, MR1, MS4A1, MS4A14, MS4A4A, MS4A6A, MS4A7, MSC, MSL3, MSN, MSR1, MTHFD2, MTHFR, MTMR8, MUSK, MX2, MXD1, MYBPC2, MYBPC3, MYL12A, MYL4, MYLIP, MYO1F, MYO1G, MYO5A, MYO9B, MZB1, N4BP1, NAGK, NAIP, NAP1L2, NBEAL2, NBPF15, NCCRP1, NCF1, NCF2, NCF4, NCKAP1L, NCKAP5L, NCR1, NCR3, NDST2, NECAP2, NEFH, NELL2, NETO1, NFAM1, NFATC1, NFE2, NFE2L3, NFKB2, NFKBID, NFKBIE, NHLH1, NHLRC4, NIN, NIPAL4, NKG7, NLGN4Y, NLRC3, NLRC4, NLRC5, NLRP1, NLRP12, NLRP2, NLRP3, NLRP7, NOD1, NOD2, NPAS1, NPAS4, NPC2, NPL, NRIP3, NTAN1, NTNG1, NTNG2, NTRK1, ODF2, ODF2L, OGFRL1, OGT, OLIG1, OMG, OOEP, OPRL1, OR52N4, OSCAR, OSM, OSTF1, OTOA, OTOF, OTOGL, OTUD1, OXCT1, OXCT2, P2RX1, P2RX2, P2RX5, P2RY10, P2RY12, P2RY13, P2RY14, P2RY6, PADI2, PAG1, PARP11, PARP15, PARP8, PARVB, PARVG, PATL2, PAX5, PBX4, PCSK7, PCYOX1L, PDCD1, PDCD1LG2, PDCD4, PDE1B, PDE4B, PDE4D, PDE6B, PDE6G, PDE7A, PF4, PHACTR1, PHACTR2, PHF11, PHF19, PHOSPHO1, PHTF1, PI4K2A, PIK3CD, PIK3CG, PIK3IP1, PIK3R3, PIK3R5, PIK3R6, PILRA, PIM2, PIP4K2A, PIP5K1B, PITPNM1, PKD2L1, PLA2G15, PLA2G2A, PLA2G2D, PLA2G4A, PLA2G7, PLAUR, PLB1, PLBD1, PLCB2, PLCD1, PLCH2, PLD3, PLD4, PLEK, PLEKHA2, PLEKHB2, PLEKHG7, PLEKHM2, PLEKHO1, PLEKHO2, PLSCR1, PLTP, PML, PNOC, PNRC2, POLR3D, POMC, POU2AF1, POU2F2, POU3F1, POU4F1, PPM1K, PPM1M, PPM1N, PPP1R16B, PPP1R3D, PPP1R9B, PPP2R2B, PPP2R3C, PPP3CB, PPP3CC, PPT1, PPWD1, PRAM1, PRDM1, PRDM8, PREX1, PRF1, PRKACB, PRKCB, PRKCD, PRKCH, PRKCQ, PRKX, PRSS21, PSMB10, PSMB8, PSMB9, PSTPIP1, PTAFR, PTCH2, PTCHD3, PTCRA, PTGDR, PTGER2, PTGER4, PTGS1, PTK2B, PTP4A2, PTPN2, PTPN22, PTPN6, PTPN7, PTPRC, PTPRCAP, PTPRE, PTPRO, PTPRQ, PVRIG, PWP2, PYCARD, PYHIN1, QPCT, QTMAN, RAB31, RAB32, RAB33A, RAB39B, RAB3IL1, RAB42, RAB8B, RAB9A, RAC2, RALB, RALGDS, RAP1A, RAP2B, RAPGEF1, RARRES1, RASA3, RASA4, RASAL3, RASGEF1A, RASGRF1, RASGRP1, RASGRP2, RASGRP3, RASGRP4, RASSF1, RASSF2, RASSF5, RBFOX3, RBM11, RBM20, RBM38, RBPJ, RCN1, RCSD1, RCVRN, REC8, RELT, REM2, RENBP, RERE, RETN, RFTN1, RGL1, RGS1, RGS10, RGS13, RGS16, RGS18, RGS19, RGS2, RHOG, RHOH, RHOQ, RILPL2, RIN3, RINL, RIPK3, RNASE1, RNASE2, RNASE6, RNASEL, RNASET2, RNF135, RNF145, RNF148, RNF149, RNF166, RNF175, RNF19B, RPA4, RPH3A, RPP25, RPS6KA1, RTN1, RUFY3, RUFY4, RUNX3, RYR1, S100A4, S100A8, S100A9, S100B, S100Z, S1PR2, S1PR4, SAMD3, SAMD9L, SAMSN1, SASH1, SASH3, SBNO2, SCG3, SCLT1, SCML4, SCN1B, SCNN1B, SCO2, SCPEP1, SDC3, SEC14L1, SECTM1, SELL, SELPLG, SEMA4A, SEMA4D, SERINC4, SERPINB1, SETDB2, SEZ6L, SFMBT2, SFT2D1, SGK1, SGTB, SH2B3, SH2D1A, SH2D2A, SH3BGRL, SH3BGRL3, SH3BP1, SH3GLB1, SH3KBP1, SHISA8, SIDT1, SIGLEC1, SIGLEC10, SIGLEC12, SIGLEC14, SIGLEC5, SIGLEC6, SIGLEC7, SIGLEC8, SIGLEC9, SIPA1, SIRPA, SIRPB1, SIRPB2, SIRPG, SIT1, SKAP2, SLA, SLA2, SLAMF1, SLAMF6, SLAMF7, SLAMF8, SLAMF9, SLC11A1, SLC12A3, SLC12A6, SLC15A2, SLC15A3, SLC15A4, SLC16A6, SLC24A4, SLC25A12, SLC25A24, SLC29A3, SLC2A14, SLC2A3, SLC2A6, SLC31A2, SLC36A4, SLC37A2, SLC38A5, SLC3A2, SLC43A2, SLC46A2, SLC4A7, SLC4A8, SLC5A5, SLC7A5, SLC7A7, SLC7A8, SLC8A1, SLC9A9, SLCO5A1, SLFN11, SLFN12, SLFN12L, SLFN13, SLFN14, SLFN5, SLIT1, SMTNL1, SMTNL2, SNAI3, SNAP23, SNN, SNX20, SNX29, SNX6, SOCS1, SOD2, SP110, SP140, SP140L, SPI1, SPIB, SPN, SPNS3, SPOCK2, SPTA1, SRGN, SSH2, SSTR3, ST18, ST3GAL4, ST3GAL5, ST6GALNAC4, ST8SIA1, ST8SIA4, STAB1, STAC, STAC3, STAMBPL1, STAP1, STARD8, STARD9, STAT1, STAT4, STAT5A, STIM2, STK10, STK17A, STK17B, STK32C, STX11, STX12, STX7, STXBP2, SUSD1, SYK, SYT6, SYTL1, SYTL3, TACR2, TAF4B, TAGAP, TAP1, TAP2, TAS1R3, TBC1D1, TBC1D10C, TBC1D4, TBC1D9, TBPL1, TBX21, TBXAS1, TC2N, TCHH, TCIRG1, TCL1A, TCN2, TEP1, TFEB, TFEC, TGFB1, THEMIS, TICAM2, TIFAB, TIGIT, TIPE2, TIPE3, TLE3, TLR1, TLR10, TLR2, TLR4, TLR6, TLR7, TLR8, TLR9, TM6SF1, TMC6, TMC8, TMCC2, TMCC3, TMEM106A, TMEM144, TMEM229B, TMEM236, TMEM63C, TMEM71, TMEM86A, TMEM92, TMIGD2, TMOD4, TMPRSS13, TMSB4X, TNF, TNFAIP2, TNFAIP3, TNFAIP8, TNFRSF10C, TNFRSF13B, TNFRSF13C, TNFRSF14, TNFRSF17, TNFRSF18, TNFRSF1B, TNFRSF25, TNFRSF4, TNFRSF8, TNFRSF9, TNFSF12, TNFSF12-TNFSF13, TNFSF13, TNFSF13B, TNFSF18, TNFSF8, TNFSF9, TNIP3, TOX, TOX2, TPK1, TRAF1, TRAF3, TRAF3IP3, TRAF5, TRAFD1, TRAT1, TREM1, TREM2, TREML1, TREML2, TREML4, TRERF1, TREX1, TRIM22, TRIM34, TRIM36, TRIM38, TRIM58, TRIM6-TRIM34, TRIM61, TRIM63, TRIM69, TRPC3, TRPM2, TRPM6, TRPS1, TRPV2, TSKS, TSPAN14, TSPAN32, TSPAN4, TSPYL2, TTC16, TTC24, TTYH2, TULP2, TXLNB, TXNIP, TYMP, TYROBP, UAP1L1, UBASH3A, UBC, UBE2D1, UBE2E2, UBE2J1, UCP2, UMODL1, UNC13D, UNC45B, UPP1, USP4, USP48, UTS2, UVRAG, VAMP1, VAMP3, VAMP8, VASH1, VAV1, VAV3, VCAM1, VEGFB, VENTX, VNN2, VOPP1, VPREB3, VSIG4, VSTM1, VWA3A, VWA5A, WAS, WDFY4, WDR1, WDR49, WIPF1, WIPF3, WNT1, WNT10B, WNT16, WSB1, WTAP, XCL1, XCL2, XCR1, XPNPEP1, YPEL4, YPEL5, ZAP70, ZBED2, ZBP1, ZBTB25, ZBTB32, ZC3H12D, ZCCHC10, ZCCHC18, ZDHHC2, ZDHHC21, ZEB2, ZFP57, ZFP82, ZIK1, ZMYND15, ZNF100, ZNF114, ZNF14, ZNF169, ZNF215, ZNF267, ZNF280B, ZNF331, ZNF35, ZNF382, ZNF385A, ZNF430, ZNF431, ZNF436, ZNF438, ZNF439, ZNF518B, ZNF586, ZNF655, ZNF671, ZNF683, ZNF708, ZNF710, ZNF80, ZNF804A, ZNF831, ZNF835, ZNF845, ZNHIT6, ZSCAN4, ZYX
Column: Table2.xlsx-Table_S2-2-Unnamed_21

Genes (657): ABCB6, ABCF1, ABHD16A, ABT1, ACAD9, ACOT7, ACTR1A, ADPRHL1, AEN, AGBL5, AIMP1, ALG1, ALG3, ALG8, AMZ2, ANAPC11, ANKRD2, ANO7, ANP32A, ANP32B, ANXA9, AP2M1, AP3S1, APEX1, APOO, ARHGDIA, ARL3, ARMC7, ARPC1A, ARPC3, ARPC5L, ART5, ASTN2, ATOX1, ATP6V0C, ATP6V0D1, ATP6V0E1, ATP6V1C2, ATP6V1D, ATP6V1E1, ATP6V1G1, B9D1, BACC1, BAG6, BAMBI, BCL2L1, BID, BOD1, BRD7, BRF2, BRK1, BTF3, BTF3L4, C12orf43, C12orf57, C14orf119, C18orf21, C1QBP, C2orf76, C6orf52, C9orf85, CA4, CALM3, CALR, CAMLG, CCDC127, CCDC167, CCDC51, CCDC59, CCDC71, CCDC85B, CD63, CDC123, CDC26, CDC42EP4, CDIPT, CFL1, CGRRF1, CHCHD6, CIAPIN1, CLNS1A, CLP1, CLPTM1, CLPTM1L, CLTA, CNPPD1, COMMD3, COMMD6, COPS3, COPS7A, COPZ1, CORO1B, CRB3, CREB3, CRELD2, CRIPT, CSNK2A2, CSNK2B, CSRP2, CTSD, CUEDC2, CUTA, CUX1, CYB561D2, CYB5B, CYB5R3, CYCS, DAD1, DAP, DAXX, DBNL, DBP, DCTPP1, DDX50, DDX54, DHDDS, DHRS11, DHRS13, DHRS7, DIABLO, DNAJB12, DNAJC25-GNG10, DNAJC8, DNASE2, DNTTIP1, DNTTIP2, DPCD, DPH5, DPY30, DRG1, DTD1, DTNB, DTNBP1, DTWD1, DYNLL1, ECE2, EEF1A1, EEF1B2, EEF1D, EEF1E1, EEF1G, EEF2, EID2, EIF1, EIF1AD, EIF2B2, EIF2B5, EIF3D, EIF3E, EIF3F, EIF3G, EIF3H, EIF3K, EIF3L, EIF3M, EIF4A1, EIF4B, EIF5B, EMG1, EPHB4, ERAL1, ERCC1, ERCC2, ERGIC3, ERH, EXOC3, EXOSC5, EXOSC7, FABP2, FADD, FAF1, FAM204A, FARSA, FASTKD3, FBL, FEM1A, FKBPL, FLOT2, FRAT2, FTH1, FTL, FUNDC2, GAA, GABARAP, GANAB, GAPDH, GAR1, GATC, GDE1, GEMIN6, GGCT, GHDC, GMDS, GMPR2, GNB2, GNG10, GNG5, GNL1, GPANK1, GPI, GPN2, GPR108, GRWD1, GSTO2, GTF2A2, GTF2F1, GTF2F2, GTF3C6, HDGF, HEXA, HM13, HMGN2, HNRNPA0, HNRNPA1, HNRNPAB, HNRNPC, HNRNPL, HNRNPM, HPS6, HSD17B14, HYAL3, IER3IP1, IFT25, IFT38, IGBP1, IK, IKBKG, IL1R2, ILK, IMPA2, IMPDH2, ING2, ING4, INPP5A, INTS5, ISCA2, ISY1, JMJD6, KAT5, KATNA1, KCMF1, KDELR1, KIF9, KLHDC3, KLHDC8B, KLHDC9, KRT10, LAS1L, LIPT2, LMAN2, LRRC41, LRRC61, LSM1, LSM2, LSM3, LSM5, LSM6, LYRM4, MAD2L1BP, MAD2L2, MAGOH, MAGOHB, MANF, MAP2K5, MAPKAP1, MCTS1, MEA1, MED10, MED19, MED29, MED6, MED7, MED8, METTL2A, METTL5, MIF4GD, MNAT1, MORN2, MRPL10, MRPL11, MRPL17, MRPL18, MRPL22, MRPL45, MRPL47, MRPL49, MRPL51, MRPS10, MRPS12, MRPS16, MRPS18A, MRPS30, MRPS7, MT3, MTCH1, MTFP1, MTX2, MYBBP1A, MYL12B, MYL6, MYL6B, NACA, NANOS1, NANS, NDUFAF2, NEDD8, NEDD8-MDP1, NFKBIL1, NFU1, NGDN, NGRN, NHERF1, NHLRC1, NHP2, NINJ2, NME1, NME1-NME2, NME2, NOB1, NOL7, NOP10, NPM3, NSA2, NSFL1C, NSUN4, NUDCD2, NUDT18, NUDT19, NUDT3, NUDT4, NUDT5, NUP35, NXT1, OAZ1, ORAI1, ORMDL2, OST4, P2RY2, P4HB, PABPC4, PANK2, PCBP2, PDCD2, PDIA3, PDIA4, PDLIM1, PDRG1, PES1, PET117, PFDN5, PFN1, PGAM5, PHB1, PHF23, PHF5A, PITPNC1, PLOD1, POLE4, POLR1D, POLR2D, POLR2G, POLR3K, POP4, PPA1, PPIA, PPIC, PPM1G, PPP1R11, PPP1R7, PPP2R1A, PRDX1, PRKAB1, PRMT1, PRPF19, PRPF6, PRPSAP1, PRR13, PSMA1, PSMA4, PSMA6, PSMB2, PSMB5, PSMD3, PSMD7, PSMD8, PSMD9, PSME1, PSMG2, PTMA, PTRH2, PTRHD1, RABAC1, RABEPK, RABGGTB, RAMP1, RANBP1, RAP1B, RBM14-RBM4, RBM22, RBM4, REXO2, RFC2, RFESD, RHEB, RHOC, RIOK2, RNASEK, RNF10, RNF121, RNF40, RNH1, RPA2, RPF1, RPF2, RPL10, RPL10A, RPL11, RPL12, RPL13, RPL13A, RPL14, RPL15, RPL17, RPL18, RPL18A, RPL19, RPL21, RPL22, RPL22L1, RPL23, RPL23A, RPL24, RPL26, RPL26L1, RPL27, RPL27A, RPL28, RPL29, RPL3, RPL30, RPL31, RPL32, RPL34, RPL35, RPL35A, RPL36, RPL36A, RPL36A-HNRNPH2, RPL37, RPL37A, RPL38, RPL39, RPL4, RPL41, RPL5, RPL6, RPL7, RPL7A, RPL8, RPLP0, RPLP1, RPLP2, RPN1, RPP30, RPP38, RPP40, RPS10, RPS10-NUDT3, RPS11, RPS12, RPS13, RPS14, RPS15, RPS15A, RPS16, RPS17, RPS18, RPS19, RPS2, RPS20, RPS21, RPS23, RPS24, RPS25, RPS26, RPS27, RPS27A, RPS28, RPS29, RPS3, RPS3A, RPS4X, RPS5, RPS6, RPS7, RPS8, RPS9, RPSA, RRP36, RSL1D1, RSL24D1, S100A1, SAMM50, SARNP, SDF2, SDF2L1, SDHAF2, SEC11A, SEC13, SEC22A, SEC61G, SENP3, SF3B2, SFT2D3, SFXN4, SHISA5, SLC22A6, SLC25A3, SLC25A33, SLC35B1, SLC35B2, SLC39A7, SLC61A1, SMARCD2, SMN1, SMN2, SMS, SNF8, SNRPB, SNRPB2, SNRPC, SNRPD1, SNRPD2, SNRPD3, SNRPG, SNRPN, SNUPN, SNURF, SNX17, SNX5, SOAT2, SPAG4, SPATA24, SPCS1, SPCS2, SPMIP6, SREK1IP1, SRP14, SRP19, SRPRB, SRR, SRRD, SRSF3, SRSF9, SSBP1, SSR4, STX8, SUMF1, SUMO2, SUMO3, SUPT4H1, SYF2, SYS1, TAF12, TAF15, TAF9, TALDO1, TBC1D22A, TBCA, TBL2, TDP2, TERF2, TFG, TFIP11, THAP11, THG1L, THOC7, TIMCC, TIMM22, TIMM9, TIMMDC1, TINF2, TMED9, TMEM101, TMEM11, TMEM147, TMEM14A, TMEM14B, TMEM14C, TMEM18, TMEM187, TMEM218, TMEM62, TMEM97, TMX2, TNIP1, TNNC1, TOMM22, TOMM5, TOMM6, TOMM7, TOX4, TP53RK, TPI1, TPRKB, TRAPPC1, TRAPPC4, TRIB3, TRIM54, TRIM8, TSEN34, TSPAN33, TSR1, TSR2, TTC1, TUBB2A, TWF2, TXN, TXNDC12, TXNDC17, TXNL1, TXNL4A, UBA52, UBAC2, UBE2D2, UBE2E3, UBE2L3, UBE2V1, UBIAD1, UBL7, UBTD1, UQCC4, UQCRH, USP5, VAC14, VAMP5, VAPA, VDAC2, VPS18, VPS25, VPS29, WARS2, WDR46, WDR70, WRNIP1, XTBD1, YBX1, YIPF1, YIPF3, YRDC, ZCRB1, ZFAND3, ZNF165, ZNF574, ZNF576, ZNF581, ZNHIT3
Column: Table2.xlsx-Table_S2-2-Unnamed_22

Paper: PMC11649653 (part 15 of 19)
